Paper: PMC9360529
Gene lists read by software from the paper's tables and supplementary files (Rummagene). Names were converted to human gene symbols, whatever the organism studied; row order is not kept.

Column: fonc-12-965088.nxml--Genes
Caption: was used as an endogenous control for mRNA normalization. The primers are displayed in **Table 1**  qRT-PCR primersBTKCD72PTPN6VAV1GAPDH
Genes (5): CD72, PTPN6, GAPDH, VAV1, BTK
